Paper: PMC5062931 (part 2 of 5)
Source: Rummagene, which extracts columns of genes from supplementary tables. Genes are given as human symbols even where the study used another organism, and not in the table's order.

Column: 13148_2016_274_MOESM6_ESM.xls-Additional_file_6C-Unnamed_1
Genes (1318): POLE, TRMO, CRHBP, SLC15A1, KCNK12, FOXF2, NPC1, DBX1, BCOR, TEX11, VSTM2L, UPP1, CLVS2, MTERF1, STEAP4, B3GAT1, MATN1, FOXF1, PRKCG, TAF1, SIM1, NPY1R, C4orf50, PCDH8, NKD1, SOX21, FAM91A1, GTF2F2, CYP2A7, PTPRA, DACT3, KLHL22, PRLHR, NEFM, ATG12, AP2A1, TAF1D, CXCL5, ITIH5, VPS37D, ST8SIA5, INA, TNFRSF10D, DTNA, AURKAIP1, GCGR, FRMD1, SIM2, PAPPA, PROP1, HOXC11, ZNF709, NKX2-5, PTPRZ1, PAX6, ZFP37, PDCD5, SATB2, ARAP3, PABPC5, BCORL1, HIF1AN, PCGF3, EMX2, CDX2, KCNH8, KLF4, SLC38A4, PCDHGB6, GJB6, ZNF273, CAMK1G, RNF180, NKX6-2, ZNF469, PXN, EN2, PRDM16, GPR68, RAD51D, XG, SLC18A2, LHX4, PCDHA4, KCNG3, FGFR2, CYP4F2, HELT, PTPN14, USP6, NFIX, ISL1, OLIG2, PTPRQ, ARHGEF10, MPO, RAET1G, SLC35F4, TMEM59L, CACNG7, LRAT, ACTL6B, AVIL, TEAD4, CXCL1, SRCIN1, MDGA2, FAAH, HOXC13, FOXD2, AJAP1, PRRT4, LRP8, RIPK4, VWA2, CLXN, EPHA10, ZNF516, MEOX2, ZNF782, CCDC34, TAFA4, DUSP9, TECTA, PRRX1, IGDCC4, NRN1, PDE1C, SHH, ANTXR1, CNNM1, TRABD2B, PLA2G4C, NPAS4, GPR149, NR2F2, NHS, ZNF729, KIF2A, NOVA1, TCHH, ADGRL4, NXF3, VSX1, ZNF177, GPR176, MED15, ZNF99, FUT9, PCDHAC2, ZNF529, LHX3, UBE2QL1, CFC1, HS6ST1, PCDHA12, SP6, HS6ST2, TINCR, OR6B3, RESP18, NELL2, DCLK1, CACNG6, NOS1, SH3GL3, ZNF703, SPMIP5, SLC13A5, SULT1A1, PON3, RGS20, HLA-F, PRKACG, HTATIP2, PRDM6, PAGE1, SH3PXD2B, ENPP7, TUNAR, ZIC2, TNXB, SALL1, MXRA5, OR2T1, PTF1A, MSC, NCAN, TP53TG3C, PHF2, SLC30A8, GAGE12C, DNAAF3, EEFSEC, EPHA7, GABRQ, KHDC1, OPRK1, OR2J2, WDPCP, HOXA7, OPLAH, SLC9A3, NPBWR1, PCDHB14, GDAP1L1, COL5A3, USP11, CXCL6, CFHR4, VSIR, LCE3A, PDZRN4, SAMD4B, KRTAP12-3, RASL12, NHLH2, S100A6, TOX3, HMX1, GPR37, WNK3, GAGE2D, PKD1L1, MMP2, MYOD1, ZCCHC12, FOXP3, MSX1, PRR23E, GATA3, MLF1, CA10, RSRP1, EFHD2, UTF1, ACADL, IL1RAPL2, LMX1A, PILRB, MSRA, KITLG, SCN5A, OLIG3, PGR, COL6A2, RC3H2, PDE10A, CTBP2, PLG, PPM1N, NAT16, CNPY1, TIMM17B, SCARF2, PLAG1, MEIS1, SLC6A5, HBA1, ARRDC4, CCDC184, SDR16C5, SOX14, PLCXD3, SPTBN4, WASF3, PAH, MT1A, BRD7, PRDM12, PRRT1, ANO1, FAM163A, PTGDR, NALF2, SMIM17, HOXA9, ITGA11, BARX1, SLC18A3, SLCO2A1, PCSK1, DSC3, POM121L2, CT47A8, CLEC14A, GHSR, EGR4, HOXB13, ARHGAP36, CES1, SPATA6, LHFPL4, DMBX1, C8orf34, PRICKLE2, ITGB2, SLC6A2, CCDC116, HNRNPUL1, SH2D2A, IRF6, MROH9, EFEMP1, LAT, ATP2C2, COL6A6, GABRA5, SNX7, NOX4, PCDH19, OTOG, ZNF438, PCDHB13, NFIB, NOVA2, CYP26C1, HSF4, KCNK3, TNFRSF19, WNT2, ZDHHC15, RSPO4, EPS8L1, RBP4, KLHL3, TFAP2B, FSTL4, ST6GAL2, PTPRN, DLX4, FLNA, AIFM2, FAM162B, SLC13A3, ANK1, CT47A4, APIP, GDF6, PCDHA2, GLRA1, LRRC3B, GLYATL1, ADRA2A, SSTR1, ACTN2, BHMT, ZNF536, ATR, NOL4L, SLC2A3, ALX3, TMEM98, TBCA, ZC3H3, VILL, LYPD2, SLC25A48, GATA6, FRY, PCDHA11, NLGN3, CPNE8, OLFM1, BSX, PRDM5, ZNF578, MYH9, MYH14, TIFAB, VAC14, PCDHGB4, HUWE1, CHRDL1, COL12A1, DLX5, PLPPR1, PTCH1, NEUROD2, THNSL2, SNCB, SFXN5, JPH3, HOXC9, MAPK10, SSUH2, ZNF185, NACC2, HMX2, TSHZ1, ASS1, CAMK2N1, ZC4H2, CRMP1, ALX4, TACR3, RFX4, SCRT1, DACT2, ACER3, DDX25, EPB42, HOXD3, TMEM181, TMEM270, FGF5, ADAM12, IRX3, TFAP2D, TRIM65, TACSTD2, SLC34A2, STC2, NKX2-6, TFAP2A, HCFC1, BCL9L, TMEM179, MSX2, USP29, OXT, LCK, IRX1, ZBTB7B, OTOP3, NEUROG1, SLITRK5, TCF21, TRPA1, POTEB, CDK2AP1, ELFN1, SYT9, INSM1, ADRA2C, SLITRK3, KANSL2, LRFN5, C1orf94, SKOR2, KBTBD11, FAM25A, BHLHE23, SCAND3, SP9, KCND2, ANOS1, CT47A10, CYP1B1, PABPC1L2A, NKX2-4, NKAIN3, ZNF454, MIPOL1, SLC30A2, FBXL7, PTGER3, AIFM3, NDUFA10, CRISPLD2, KCNV2, GAS6, ZNF266, KCNH5, TBXA2R, GABRB2, NFKB1, TPCN2, FRMPD1, SFRP1, FOXA1, CYP2A13, TIMP3, FZD8, TOM1L1, CDH8, STARD8, EBF2, IGSF8, DISP3, SIX3, IMPDH1, LYPD1, ZNF662, TMEM233, SLC25A6, AGTR1, CCDC177, FAM110B, CBLN1, NT5C1B, CYTIP, MAGEA4, PAX2, NXPH1, ZNF697, SH3BP4, TBC1D3G, DSC2, NOTCH4, ZC3H15, GIMAP8, DCDC2, MYF5, VIPR1, GRAMD1A, THBD, VSTM2B, MXRA8, PRKD2, AFG3L2, LOXL2, SLX9, NKX6-1, SHANK1, TRIM16, KCNV1, AKNA, GPR35, RRP15, TSPAN2, GPRC5C, HOXC4, NKX3-2, SRRM4, E2F6, DOLPP1, FZD10, LHX6, BARX2, HIF3A, FOXA2, HIGD1A, SOX17, MAD2L2, IRX6, LBX1, SLC19A3, EVX2, TF, SPON1, NICOL1, ROBO3, LACTBL1, BTBD17, CDH6, SHISA7, TSKU, ENTREP1, TLX1, HTR7, PRSS56, GRIN3A, CRH, LRATD1, NEXMIF, JAM3, BCAP31, GAD2, TMEM215, SEPTIN3, SPATC1L, HS3ST3A1, NPEPL1, IRGC, BTNL9, NHEJ1, COL9A1, VGLL2, PCDHB9, TENM4, PRRG3, CEBPE, SIX6, GBX2, WNT7A, CD8A, GPR6, HTRA1, TMLHE, SRGAP2C, TAS1R2, COL13A1, MYO1F, HOXD11, PRSS23, PITX1, GRK1, LCP2, HOXD10, ACSL4, DUOX1, SLC7A2, C14orf39, PLEC, INTU, AARD, ZNF214, ENTPD1, SRD5A2, USP20, SLF2, FIGN, HOMER2, CT47A7, GSTK1, NTN1, SALL3, PCDHGB3, FMNL3, CUL2, PCDHGB7, TRAF3IP3, PAPLN, KLF14, ASAP2, S1PR5, MMD2, CENPA, CHRM1, IGFBPL1, ZIM2, TUBB2A, HTR2C, SH2D1A, CLDN11, PPP1R1A, IFNL4, GPATCH2L, TP53TG3D, RXFP3, MRPL27, BLM, CDH20, NXNL1, LMO3, SMPD3, FAT1, OSR1, ELL, IL32, KIF4A, SLC25A5, ZNHIT3, GRIK1, ATP8B2, GREB1L, ATAD3A, SFT2D3, TRANK1, DCC, ZAP70, LHX9, MTARC2, TCF15, OTX1, TPPP, SP8, ZSCAN18, NR0B1, MYO10, CLEC11A, SMIM43, ONECUT2, PCDHB4, PAX1, SKOR1, RCN1, PCDHGA5, DPYS, PFKFB1, RHOBTB1, NHERF1, KIF1A, DMRT2, HOXD12, ARX, RAX, WNT7B, CARM1, PBX4, PKD1L2, MOCS1, DKK3, KLHL1, MGAT5B, CBX8, PAX7, QRFPR, LAMA1, FOLH1, KCNC2, KCNT1, ERVV-2, RNF157, KCNA4, LHX5, ZNF98, HAS1, PDE4C, CISH, CRACR2A, ADRA1D, ESX1, DDX60L, WRAP73, CRISPLD1, YPEL1, TBX18, R3HCC1, FYB1, SIX1, AVPR1A, PRSS3, RS1, CD9, DLC1, SOX11, C19orf81, EEIG2, RBM24, CSPG4, PCNX2, HMGA2, EGLN3, VAX2, NECAB1, CFAP100, OBSL1, ADAM33, TRPV3, XCR1, GSTM3, TNFRSF1A, CHGA, NR1D2, PHF8, NUDT11, DGKZ, ENTPD6, ZIC3, KCNK17, GRK2, SSBP4, STAB1, LEPR, LYNX1, RPRM, ALKAL1, NR2E1, UGT3A1, ZAR1, RAP1GAP, IRX2, AKAIN1, FOXD4L6, KCNE5, FAM181B, BNIP3, PRAMEF20, SCRT2, GLRB, DISP1, PRR15, OVOL1, FIBIN, C11orf21, PTPN21, PPP1R3F, LRRC49, PLA2G7, ELAVL3, CHRM2, HAND1, TRARG1, ABLIM2, LTBP2, PJA1, BEGAIN, BMP4, BAG3, ECE2, PLPP4, OSTM1, GHR, KCNH7, KLHL34, TMPRSS5, HOXC10, FAM222A, SP5, TLL1, PNLIPRP2, RTBDN, FOXQ1, SOX3, OSR2, FREM2, ITGAL, CIDEB, CRACDL, CCDC42, DES, PDGFRA, TBX3, PSTPIP1, POU3F3, CIMAP2, ANKDD1B, TMPRSS4, HOXD8, SEMA3F, DLX6, PCDHGA11, OSBP2, BARHL1, LMX1B, HOXB8, CALCA, TBX2, EIF1AX, FOXB2, SLC10A4, KY, ASNS, TMCO4, POLA1, TACC2, AFAP1L2, CLINT1, LHX2, SERTAD4, MOS, TMEM132E, TNRC6C, HOXD13, PGBD5, SLC8A2, FUBP3, FOXE1, GOLGA8Q, CENPVL1, UNC79, IRX5, PAX9, SERGEF, TBX1, UBAC1, ADAMTS20, LONRF3, LIN28B, ORM1, ACAN, CPXM1, SUV39H1, SYNDIG1, DLX2, KIAA1755, PRRG1, NEUROD6, GPR83, OPHN1, ITGA2B, PCDHA9, RND3, CPXM2, SLC6A15, GPR173, SULT4A1, ATOH8, DIABLO, MID1, NECTIN1, FOXA3, ZNF630, SPIN2A, ISLR2, TEX22, SPRN, CYP2E1, KBTBD12, MTNR1B, ALX1, ZNF300, SCML1, DSCAML1, AFAP1L1, AK8, DCUN1D1, AP3B2, ZNF560, EIF2B5, RBPJL, LRIG3, MCC, GZF1, IGFBP3, SIGLEC15, POU3F2, NTRK3, ACTA1, PRF1, KCNJ3, PDLIM4, CHRNB4, ERBB3, PTGFR, STYK1, FER1L5, PLLP, KRT33A, HTR1B, PARP10, DEUP1, EMX1, INSM2, FGD1, CAT, NUP210, COL24A1, L1CAM, UNCX, DIO3, OTX2, EFS, CD8B, COL14A1, STRBP, SIX2, KIAA1210, ADAMTS1, SCGN, ARHGAP29, PLPPR5, ATOH1, CLDN10, EOMES, TBX5, ADCK1, DRGX, COBL, DGKK, SUSD5, COL27A1, FEZF2, FGD5, SST, NUP58, EDNRB, TMEM200C, MYO5B, YAP1, ITIH1, ADRB3, GPC3, SOX2, OAF, PABPC1L2B, TAFA5, IGSF1, RUNX1T1, NRG1, ZIC4, GSC, DSCAM, ZNF132, CPLX2, PPFIA3, DOC2B, RPH3A, GRIA3, PAK5, IFITM1, ATP5F1A, MARCHF11, BCL11B, TMEM161B, RBMXL3, CFAP90, PHKA1, NKX2-1, CACNA1E, SYT2, ERBB4, XAGE1A, EDN3, PLA2G4D, FRMD5, ARL4C, HOXA13, IGFBP1, SLC7A10, FLRT2, NDUFV1, NDN, CSRP1, GPRC5B, PMP22, POU4F2, TRAM1L1, SFRP4, LHX8, INSYN2A, HEPN1, KRT7, IFT88, GTF3C1, FAM47A, PLA2G10, FSTL1, EGFR, FBP1, FGF3, PTCHD1, TMPRSS11E, AJUBA, CXorf51A, DUOX2, SPRED3, TBX21, CREB3L1, LHX1, POU4F1, NPHP1, GRAMD2A, FNDC7, S1PR1, MNX1, ZNF426, NCKAP5, FCGBP, MTNR1A, RIMS4, P2RY2, NPY2R, ASB5, NPAS2, TUB, PRDM14, TMEM176A, SPANXN4, LRRTM1, ONECUT1, HOXA11, ZNF276, DRD2, IDS, DUOXA1, VSTM2A, BCLAF3, RIDA, SLC2A14, LRRFIP1, ATP2B3, PLEKHH2, FOXC1, SCUBE3, CNTN1, GPHRB, FEZF1, NR2F1, KCNAB1, SYT15, CHST13, SACK1B, CAPN1, GLP1R, GNGT2, IRX4, NPM2, DAW1, MAGEE1, NMBR, HPCAL4, METAP1D, PRTG, LGR6, ITGA8, PLEKHA7, ADRA1B, CLEC3A, FAM47E, CCDC158, ONECUT3, VAX1, LRP12, NXNL2, MFAP3L, SLC1A6, EXTL3, GABRE, RGS17, KDR, ACSF2, PAX3, ZBTB16, CNKSR2, WNT5A, HSP90AA1, NKX2-8, STOML1, PNCK, ST8SIA3, MAFA, FNTB, NPR3, WT1, LYAR, CYP2A6, SUN2, GDAP1, PRAC2, FGF18, PKM, NEUROG3, CASK, NGF, XAGE1B, PPP1R13L, SLC17A6, KCNK1, FOXG1, KLHL40, CNMD, PCP4L1, PDGFC, GYG2, MRM1, MALL, CCND1, SLC6A3, C10orf53, HK2, TMEM108, MLXIPL, TSPAN14, NOL11, CARMIL2, ANKS1A, PRDM13, ZDHHC9, AKAP14, PORCN, HENMT1, PRPH, MAN2C1, PTPRB, LVRN, CACNG8, TRPC7, RHD, FOXC2, VEGFA, SOX1, CDX4, DLX3, GATA4, PRB2, EGFLAM, GAS1, MLPH, PCDHB1, CXCL2, TCEAL6, IFT140, ORM2, TBX15, NEURL1B, BTNL2, ADCYAP1R1, TMEM45B, TTYH1, PTPRU, BNC1, CDH7, PDE2A, OBSCN, NEUROD1, VGLL3, GAD1, OR10H2, SNED1, TLX3, ADCYAP1, GATAD2A, EVPL, AHRR, EVL, PROKR2, PGAP4, ACTR3C, LRRC71, C8orf48, RASL11B, SLC32A1, CHST8, HOXC12, HAND2, NMNAT2, TWIST1, CHP2, ID4, HTR1A, DLX1, RTL8B, PCSK9, OPRM1, TBX20, STAC, CCDC3, CBX4, RPN1, PITPNM3, SYNPO, ECRG4, TAC1, SYCE1, CERS4, PDX1, TBCD, ULBP1, GCM2, EIF4A3, SYNPR, INSRR, KRT19, CACNG5, DMRTA2, SH3D19, IGFL4, ZFP92, CYP26A1, OTP, KIRREL2, CDCP1, CRHR2, TMEM229A, ADCY3, OCA2, NME7, NPY5R, SAMD14, CALCB, NKX2-2, TSPAN9, PITX2, PHOX2B, GULP1, HSPA12A, GABRA4, ARHGEF2, TRIM62, PPL, NKX2-3, TDRP, CDAN1, CA4, KLHL35, CT47A11, ESRP1, CYP2F1, MKI67, PTCHD4, ZDHHC11B, PALLD, SYT3, ZNF518B, HMX3, C2CD4D, FGF4, ARMC3, SOX9, FOXD4L3, SYT6, SLC35G2, GALNT9, ACADSB, C6orf58, GPC4, PES1, SLC6A11, PRAC1, GALNT18, TMEM239, GRHL2, HMCN2, SLC6A7, RRAGB, FAM110C, CYP4F22, ACP7, TSHR, GDNF, SPEG, HLA-G, C2, TNRC18, GLUD2, CDK5R2, CD1E, BDNF, DMRT3, SPATA19, LIPA, TBX4, PIP5K1C, KDM3B, EVX1, FOXD1, KCNH3, HMGCLL1, TMC2, EN1, KLK10, ADAMTS9, SFRP2, FYN, LIAT1

Column: 13148_2016_274_MOESM5_ESM.xls-Additional_file_5A-Additional_file_5A_IGHV_mutated_specific_CLL_hypermethylated_genes_in_B_cell_comparison
Genes (797): FOXH1, SFMBT2, KCNJ5, TRIM62, CDK5R2, MSC, ATP5PF, TLE1, UTP6, STOML1, CENPI, GAB3, TRAF3IP2, GLOD5, IFNAR1, ATP11C, SERPINB6, CCDC169, BCAP31, FADS2, SMYD2, HMGB1, GSTM3, P2RX1, TCEAL4, CHP2, SHH, PLXNC1, SFRP2, NDUFB11, CNTROB, ZC3H8, TSPAN5, SLC25A43, MAGED4, TANGO6, ACAP2, FANCL, GDAP1L1, MAGEB1, ZFAND3, ZNF536, FILIP1L, SPANXD, MED12, NUP62CL, XKRX, ARHGEF6, DDX60L, ALDH1A3, MCF2L2, NRK, MGAT5B, KCNE3, TBC1D8B, ATG7, STK38L, CYP2E1, SLC25A14, CLCN5, FAM153A, ZNF148, PDCD1LG2, CCDC178, STK10, HPCAL1, SLC44A5, MAP3K7CL, L3MBTL4, DBNDD2, CREBRF, MMUT, SPART, YIPF6, CIITA, TGFB3, APEX2, TBXT, PPP2R2C, XK, MAGED2, MAN1A1, AAAS, KCNK16, HPCAL4, TENT5A, PIM2, GRHL3, HSPB2, CYB5R4, ANKDD1B, HLA-DOB, SIPA1L1, ZNF703, NINL, ARID3C, SAMTOR, MESP2, UBE2E1, PLD5, MPP1, GABRB1, MAGED1, DNTT, CALU, MCF2, PTPN5, INSR, ACSL4, RHCG, ZNF714, NONO, CSTF2, REG3G, TXNDC5, RPL39L, VBP1, GUCY1A2, ARHGEF7, GAN, MAGEE2, MAGEB16, CLTC, POU2AF1, SPANXN1, TSGA10, CRYBA2, RBMX2, AFF2, PLXNA3, LMBR1, OR2I1, HOXB3, KRABD4, CKMT2, TMCC2, ESRRB, AMMECR1, VSTM2L, SLC12A9, PPP1R3F, GRIA4, WNK4, WDR44, CDIN1, PLLP, LRRC8D, FOXP2, ITM2A, TREX2, MECP2, GNPNAT1, PTPRO, PAK3, FAM162B, LRRC8C, SCARF2, COL9A1, PRR23D2, EMD, HOXA10, KCNK12, ENOX1, MFAP3, CNKSR2, SLC25A5, PDE8B, TMEM47, OGT, PKNOX2, HCN4, ARSL, PHF6, TBX19, PROM2, MBD3L2, DTNBP1, KCNAB1, CSGALNACT1, AHDC1, LOX, CRACDL, EXOC6, CCL25, ADAM11, CD99L2, GAGE10, ZC3H12B, PLEKHG1, HTR1A, PPP1R2, LAMTOR3, TSPAN7, BEX3, MAPKBP1, MIPEP, FEV, ZNF608, ZDBF2, EFCAB14, PAK4, TMEM41A, FHL1, RWDD3, ZNF391, SNX12, UNC5C, NSF, UXT, LARP1B, TMEFF2, CBFB, POU2AF3, MOS, LGALS9, MMGT1, CXCL13, CLCN1, OR1F1, FOXO4, QRICH1, PABPC4L, MARCHF6, TNFRSF13B, RENBP, ZNF502, PLXNA4, ADAMTSL1, WNT7B, PLEKHA1, MBNL3, CCDC9B, HS2ST1, PNPLA7, ZNF723, KATNIP, FRS2, DCLK1, BCL2, KLF13, AADAT, DAP, ZNF518B, TCEAL3, ZCCHC18, NCKAP5, SMAD3, AMER1, KCNC4, PDK3, AMOT, NAIP, RUNDC3B, MTCL3, PLCG2, CMC4, OTUD5, SLC10A3, ABI1, STK26, NCF2, SLC35F2, ADIPOR2, ZNF177, AMBP, ARMC1, SEZ6, USP11, PREP, BICRAL, CALCB, PRICKLE1, INPP4B, NMU, VSTM5, TCF7, INO80, PAPOLA, DCAF8L2, ELAPOR2, CYP27A1, LDOC1, ASTN2, RPL36A, ARHGAP31, PAN3, TAB3, FAM110A, CPNE1, GUCY1B1, GLI3, GRP, ZNF569, ZBTB47, HBA2, PCP4L1, CD74, NPFFR2, APOL2, CCK, MOSPD1, F3, DCHS2, ATP6V1B1, CXCL5, SMS, PRTG, SOCS2, RPS6KL1, MAGEB17, LAD1, ZFP2, KIF13B, PDCD10, MID1IP1, C11orf58, SRXN1, FOXO3, ELF4, COMMD10, PBDC1, SLITRK2, NCAN, NXT2, ASH1L, RAB6D, PREX1, ARHGEF9, PSEN1, MAPRE3, GJB1, APOBEC3B, ADAM23, RAB32, SNRNP70, GIT2, ZBTB16, NIPSNAP3B, HACD2, RTL8A, IDS, C1QL1, DUOX1, PDLIM3, UGT8, PKDCC, FBXO39, RAB31, ASXL3, HTATSF1, ZNF280C, ZBP1, OPHN1, ATP7A, CTPS2, ABCC1, BDNF, AP3B1, MAGEC2, COL4A6, TRO, NUDT10, DIS3L2, TEX13B, PRMT7, SSR2, PINX1, UBE2A, PPP1R7, MCIDAS, UBL4B, G0S2, CCDC148, GPRASP1, MEGF10, TAF9B, PRCC, TMEM132E, TSR2, MOBP, TARS3, AQP4, DPP10, PCDH8, SRPX, H2BW2, MTMR1, RAD51B, PRPH, ARMCX3, GDPD2, SYNPO2, LAMP2, SLC9A7, MAGEB6B, NXPH4, FAM3A, SLC38A11, BEX5, RBBP7, XPNPEP2, SAT1, PNPLA4, HMCES, DDX53, ZDHHC9, PDZD11, PTEN, HSD17B10, BORCS5, DUOXA2, SOBP, SRRM3, MBD3L5, FGF16, STUM, COX7B, B3GAT2, LAS1L, LIAT1, PIGA, GSKIP, UBQLN2, ANXA4, GLB1L3, SCN7A, MAD2L2, GSPT2, TMEM63C, NRGN, ZNF185, ENTPD3, PUM1, SYTL4, F8, SLC24A3, ZNF503, LPL, RPGR, SCG2, MARCKSL1, ESRP1, C1QL2, SCML2, ZSCAN23, ANOS1, RHD, CHRM1, RBM3, RABGAP1, MYBPC1, MSL3, ATP6V0D2, JADE3, STK32B, MCTS1, ARMCX2, KAZALD1, ZFP28, ALG14, PGAM4, TMSB15B, PRSS12, MTSS1, SH2D1A, POMT1, DSG2, ZNF75D, SLC6A20, FBXL7, STK32A, GSX2, ERGIC1, POLQ, SLX4IP, MGP, TMSB15A, PRRT1, ALPL, FOXL2NB, RBMX, FREM2, OXCT1, ARMCX1, SPIN3, GPR37, CNKSR3, CENPVL1, CXCL2, DCAF1, APLN, PROKR2, TFDP1, SFRP4, SLC38A5, RRS1, FADS1, NUBPL, FAM47B, PNMA5, NETO1, FAM133B, HOXD9, CFTR, LMAN2, VPS35L, SYNE2, SSR3, DEFB104B, INA, FGF19, MAP7D2, MAGEA6, RARS1, MOSPD2, CFP, PPP6R3, SUMF1, SMARCA1, CDKAL1, SSR4, NDST3, CAPZB, NCKAP1, VSX2, CDK16, CLCF1, SH3RF1, NRP1, HPRT1, TTC21B, RRP7A, EGFLAM, FTSJ1, GRIN2A, FRMPD4, CGA, EFCAB6, SLC6A17, OSBP, ZC4H2, TLX2, MAGEB3, ANO5, ZNF662, GDAP1, DTX4, GPNMB, MICU1, DKC1, BICC1, CA4, MID1, CXorf51B, SLC2A10, CCDC102A, XG, CACNA2D3, SLC1A4, ORM2, SUSD1, ARHGAP12, ARHGAP24, PNMA6F, MAP3K15, ZNF566, DNASE1L1, PHF21A, MTMR8, TTK, MTLN, C2CD4D, CETN2, CRYGD, HDAC6, CYP2A13, DYNLT3, APOOL, CA5B, KANTR, DZIP1, PRCP, CBLL2, TRIM37, TCHH, MED14, SEC31B, SHOX2, KREMEN1, NSMCE1, CFAP300, PNMA2, DIPK2B, BRAF, SLC6A3, PPP2CB, MACC1, ZFP36L1, PYY, STON2, ZNF449, PARD3, VRK2, ODF2, AIFM1, IQCH, HS3ST4, VCF2, LIMCH1, RAPGEF5, GNL3L, IRGC, CXorf38, IHH, USP34, CRY1, APOO, TRIQK, RUNX3, RMND5A, CDC42, NWD2, RBM41, ALKBH8, PSMD10, PRR23D1, TBC1D15, ARMCX6, KCNQ1, RNF185, LRCH2, ADGRV1, POC1A, SYCP2L, ARHGAP44, NCEH1, PTH2R, NKAP, RNF113A, SNRNP40, AHI1, FRAS1, TTC23, PDE4DIP, ATF1, FOXD4L1, FARS2, RAPH1, ELL2, PTPRU, SWAP70, SLC35A2, STX8, CUL4B, SPIN4, KRT19, TMEM187, PACSIN1, TARBP1, ZNF318, HTR2C, PCDHB1, SSX1, TMLHE, SLITRK5, CHST7, HOXB4, SPIN2B, OR8D4, SIPA1L2, AIFM3, SCHIP1, CHD1, LAMA3, CEP57L1, TOM1L1, STEEP1, MAGEA11, MAP4K5, AFAP1L2, HOXC8, FAR2, FFAR4, PPCDC, DHRS7B, SPATA18, SH3PXD2A, ALDH1L1, SLC13A3, FRYL, RNMT, RAB39B, ATP6AP2, ATP6AP1, WDFY4, DNMT3B, ECRG4, CPNE8, CXorf58, GPR173, DOK5, KLF8, URAD, MAOB, CACHD1, ZNF624, C1QTNF9B, COMMD7, RGS4, HAVCR2, EIF1AX, PLS3, MAGT1, NEBL, UPRT, ZCCHC12, INTS6L, SPRED3, DNAH11, MARK3, CLDN10, JAKMIP1, MGAT4D, PABIR2, GLA, ZRANB3, STS, RARA, TLE3, ALDH2, OR6S1, SEL1L2, C1orf21, HARBI1, OFD1, DOCK9, VRK1, PDZD9, OR9A2, SHC3, FMR1, HDAC9, GSTA4, CHIC1, MAP7D3, SST, PQBP1, TIMM8A, SERGEF, ZCCHC13, RSPO4, SPACA5, NFYC, DNAH14, TTLL11, SYT1, TMEM163, PCDHA11, RPS26, NAP1L2, FAM156B, TCF21, NT5C1A, NR4A3, N4BP2L2, RSBN1, CTTNBP2, H1-0, PLD4, FAM199X, MLXIPL, SLC35F1, TMEM255A, IGF2, AMT, CCND1, CHIA, ZBTB33, CRY2, DGKG, TIMM17B, STBD1, TRAPPC2, ABRAXAS1, KANK4, RPL39, DPYSL2, SLC22A3, TNS3, CXorf66, SMIM10, TMEM164, PALM2AKAP2, CALCR, ZNF831, TSPYL2, ZNRF1

Column: 13148_2016_274_MOESM5_ESM.xls-Additional_file_5A-Unnamed_1
Genes (808): TTC21B, RMND5A, GLOD5, SUMF1, ZSCAN23, TTLL11, STOML1, ZNF177, QRICH1, SLC6A20, MOS, IFNAR1, CLTC, DAP, ANKDD1B, NRP1, TMEM185A, NDST3, LAMA3, VSTM2L, DIS3L2, CYP2A13, RTL8A, RAB39B, ANXA4, GSTM3, OR2I1, SCG2, GSTA4, POC1A, ASH1L, TENT5A, CLCF1, SRPX, TAF9B, PBDC1, PNMA2, DTX4, FANCL, LRCH2, TMSB15B, SEL1L2, RABGAP1, GLI3, APOL2, FAM156B, ZNRF1, CALCR, CHRM1, CD99L2, LRRC8C, SNRNP70, RBMX2, MGAT5B, RSPO4, PPP6R3, CBFB, GSKIP, SOBP, CETN2, UBQLN2, PRCC, GAB3, TGFB3, PIGA, PINX1, SNX12, OFD1, TCEAL4, ADAM23, NXF2B, KRABD4, TMEM47, MAGEA9, RPS26, SLC44A5, FGF19, SERGEF, ZNF280C, MOBP, AADAT, SYT1, MMUT, GLA, ZNF723, SH3PXD2A, TEX13B, FARS2, F3, GNL3L, ESRP1, ZBP1, PTPN5, MAD2L2, ALPL, MTSS1, PRRT1, GAGE10, VPS35L, RBBP7, NCAN, ZNF608, PLCG2, GDF10, ALDH1L1, PCDH8, PCDHB1, TNS3, FRS2, ZDBF2, FAM153A, SHC3, SLC12A9, ABRAXAS1, CENPVL1, F8, SPACA5, RAPH1, HBA2, AMT, RAPGEF5, CIITA, PREX1, MSL3, CACNA2D3, TRIM62, TMEFF2, ATF1, PLXNC1, ANOS1, RHD, KCNJ5, XG, FRMPD4, ZNF148, TANGO6, SPATA18, LAD1, HTATSF1, C1orf21, GDAP1, HAVCR2, PRSS12, AAAS, POLQ, CPNE1, TTK, FGF16, ZNF536, DPYSL2, GUCY1A2, HSPB2, PRCP, TBXT, RBM41, MAGEA6, CNTROB, DSG2, SOCS2, PNPLA4, GDAP1L1, ATP11C, C2CD4D, BORCS5, BEX5, HCN4, ATP6AP1, MESP2, ATP5PF, CGA, OR1F1, ZNF318, ASXL3, MAP3K15, GRHL3, LDOC1, ADAM11, FOXO4, KCNK16, ITM2A, H2BW2, FILIP1L, ATP7A, AIFM3, ORM2, DBNDD2, ADIPOR2, NDUFB11, XPNPEP2, NSF, RAD51B, ERGIC1, TOM1L1, COL4A6, FOXL2NB, GSPT2, MAGIX, PCP4L1, TRIQK, CLCN1, RARS1, HMGB1, INA, MAP7D2, HTR1A, RUNX3, SFRP4, SLC25A43, RWDD3, RGS4, SYNE2, STUM, CCND1, CREBRF, CTTNBP2, PPCDC, FADS2, XK, LPL, ALDH1A3, ADAMTSL1, ABCC1, ZBTB33, SLITRK5, NINL, DNMT3B, RARA, GABRB1, FAM47E-STBD1, NUP62CL, STK32A, MID1, ZNF703, XKRX, TMSB15A, OTUD5, DCLK1, FRYL, MEGF10, ALG14, SHOX2, MBNL3, ATG7, ARHGAP31, PAPOLA, LOX, PAK4, FREM2, ARHGEF6, PUM1, GNPNAT1, CCDC9B, SLC35F1, ZNF662, CYP27A1, CMC4, CCDC178, PRTG, FFAR4, GUCY1B1, PNPLA7, HSD17B10, TMEM255A, COL9A1, BDNF, NRGN, NETO1, STK32B, MIPEP, CYB5R4, MCF2L2, HPCAL4, ZFP2, SAMTOR, MCTS1, UGT8, MECP2, ADGRV1, C11orf58, PDLIM3, SPIN3, ZRANB3, MTMR8, PDZD11, AHDC1, IRGC, DCAF1, PLEKHA1, TCHH, DOK5, PRPH, SMS, PHF6, SCHIP1, ZNF185, HOXA10, EIF1AX, RPL36A, TMEM187, MAN1A1, RUNDC3B, SCML2, CXCL2, HACD2, APLN, PDE8B, ARMCX2, SLC35A2, GRP, DYNLT3, MAGED4, MOSPD1, ELL2, NXF2, STK10, OPHN1, AMBP, ALKBH8, NPFFR2, SLC22A3, HPRT1, HOXC8, PTH2R, MTLN, SYCP2L, LAMTOR3, NEBL, SYTL4, NMU, AMER1, SLC24A3, VBP1, HS3ST4, MID1IP1, SH3RF1, VSTM5, RPL39L, NAP1L2, RNF185, SPRED3, CXorf66, ELF4, PPP2CB, VRK2, ARHGAP12, ZNF831, PLLP, MAP3K7CL, LAS1L, ZBTB47, APOO, ZNF449, SLC38A11, PDK3, MYBPC1, BICRAL, PRICKLE1, ZNF569, SFRP2, TMEM164, BICC1, FTSJ1, NCEH1, HOXB3, PTPRU, ENTPD3, ZNF391, NXPH4, EFCAB6, ODF2, POU2AF1, PALM2AKAP2, INO80, SPART, STK26, PGAM4, OR9A2, KAZALD1, MARCKSL1, CEP57L1, ESRRB, POU2AF3, PPP1R3F, OXCT1, NCKAP5, TRIM37, ZNF75D, DDX53, ZFP28, SLC25A14, MTMR1, TLE1, SIPA1L2, ARHGAP44, ARSL, SEZ6, NWD2, B3GAT2, RPGR, SRXN1, IHH, SLC13A3, ARHGAP24, SNRNP40, TRO, IDS, MAPKBP1, SEC31B, DKC1, UNC5C, STK38L, ARMC1, KREMEN1, ZDHHC9, MARCHF6, PPP1R7, BRAF, PRMT7, SLC38A5, GRIN2A, JAKMIP1, RAB32, SRRM3, MAGEB17, PROKR2, TLX2, CFP, SLC6A3, LARP1B, PDZD9, TBC1D8B, OGT, UBE2E1, MAPRE3, ZNF502, SLC1A4, FAM162B, ZCCHC13, RSBN1, INSR, DDX60L, ARMCX1, TCF7, MGP, AHI1, TSPYL2, KANK4, INTS6L, NCF2, ZNF566, DCAF8L2, WNK4, KRT19, L3MBTL4, TMEM63C, SMIM10, ATP6AP2, WDFY4, TIMM8A, ENOX1, EXOC6, PCDHA11, LMBR1, CHST7, SHH, ZCCHC12, RBM3, LMAN2, FAM110A, ZBTB16, CRACDL, C1QTNF9B, CCDC169, UBL4B, MAP7D3, MPP1, REG3G, NUDT10, SCARF2, CFTR, COX7B, LIMCH1, SLC2A10, RNMT, TMEM41A, UTP6, POMT1, GLB1L3, MOSPD2, MAGEB1, UXT, FRAS1, GSX2, DIPK2B, GPNMB, MAP4K5, CRYBA2, PPP2R2C, RPL39, PKDCC, FBXL7, ZNF714, CD74, COMMD10, GDPD2, SSX1, STX8, HPCAL1, CHD1, KCNC4, SAT1, TMEM132E, SST, TRAF3IP2, LGALS9, CSTF2, FAM133B, NCKAP1, OR8D4, FOXP2, FOXO3, IQCH, CYP2E1, PNMA5, CLCN5, HOXB4, PARD3, MLXIPL, P2RX1, HTR2C, STON2, TREX2, CKMT2, MAGED2, OSBP, ZC4H2, VRK1, NIPSNAP3B, DUOXA2, PRR33, SYNPO2, ARID3C, FAM90A23, KCNK12, RBMX, TSGA10, EFCAB14, INPP4B, MAGED1, ASTN2, SLC25A53, SSR2, PTEN, STEEP1, TTC23, MACC1, N4BP2L2, SMARCA1, TBC1D15, APEX2, ZNF503, MTCL3, WNT7B, CCL25, PLEKHG1, NT5C1A, LIAT1, MAOB, SCN7A, NXT2, MED12, STS, GAN, PSEN1, RRS1, TSPAN7, HOXD9, DOCK9, DNASE1L1, MSC, PAK3, CRY2, CEP290, NAIP, ZFP36L1, MCIDAS, HMCES, CENPI, RPS6KL1, MCF2, TCEAL3, CDKAL1, MICU1, CAPZB, FBXO39, ACAP2, MAGEB16, KIF13B, CNKSR3, CCDC148, TRAPPC2, PABPC4L, TFDP1, PCDH20, FAM3A, ZC3H8, CDIN1, CDK5R2, PPP1R2, TIMM17B, RRP7A, SPIN4, SLITRK2, GIT2, KLF13, MBD3L2, DEFB104B, HS2ST1, NSMCE1, MFAP3, GJB1, SPANXN1, DNTT, RENBP, HLA-DOB, ANO5, NKAP, WDR44, SMAD3, VCF2, PQBP1, PABIR2, CACHD1, GPR37, MAGEB6B, BCL2, SLC35F2, SPANXD, CXCL5, EGFLAM, PYY, JADE3, FADS1, PAN3, ZFAND3, PKNOX2, BCAP31, CRYGD, CNKSR2, MARK3, TNFRSF13B, RHCG, PIM2, FOXD4L1, RAB31, CA4, CDC42, GPR173, PDCD10, ECRG4, MAGT1, CTPS2, MAGEB3, KCNE3, CFAP300, KATNIP, TSPAN5, NFYC, SPANXB1, HARBI1, ARHGEF7, AP3B1, C1QL1, TXNDC5, ACSL4, CA5B, BEX3, AMMECR1, SFMBT2, MBD3L5, CLDN10, FOXH1, ALDH2, NR4A3, SLC9A7, ARHGEF9, NUBPL, CSGALNACT1, SSR3, SIPA1L1, SH2D1A, TBX19, DNAH11, TARBP1, ARMCX6, CPNE8, KLF8, APOBEC3B, AFAP1L2, FEV, CXorf51B, MMGT1, FAR2, MED14, PLD5, SERPINB6, COMMD7, MAGEC2, CALU, APOOL, CHP2, LAMP2, KCNQ1, DZIP1, DUOX1, CXorf38, PDCD1LG2, URAD, SUSD1, PLD4, GRIA4, SSR4, CUL4B, CALCB, TAB3, EMD, SLX4IP, TLE3, LRRC8D, G0S2, PREP, DHRS7B, TRIL, GPRASP1, SPIN2B, GSTT1, HDAC6, HDAC9, SMYD2, GSTT4, OR6S1, UBE2A, VSX2, SLC6A17, CDK16, ZNF518B, ATP6V0D2, H1-0, TMCC2, FAM47B, PDE4DIP, NONO, DPP10, MAGEE2, USP11, ARMCX3, CCDC102A, UPRT, SLC10A3, FAM199X, TMEM163, PLXNA4, FHL1, ZCCHC18, PSMD10, YIPF6, TSR2, PTPRO, SWAP70, AQP4, PROM2, PLS3, ELAPOR2, DGKG, CHIA, IGF2, PLXNA3, CHIC1, AFF2, TARS3, DNAH14, KCNAB1, TCF21, CCK, SSX4B, MAGEA11, CXCL13, SLC25A5, DTNBP1, ANKRD20A1, CBLL2, USP34, DCHS2, FMR1, PHF21A, ZC3H12B, ATP6V1B1, ABI1, ZNF624, TMLHE, AIFM1, C1QL2, AMOT, RNF113A, CXorf58, NRK, PACSIN1, CRY1
